Source: Rummagene, which extracts columns of genes from supplementary tables. Genes are given as human symbols even where the study used another organism, and not in the table's order.

Genes (14): CD1C F7 F9 F2 ATP5PF GPR17 F5 F8 CD1A F10 F12 F11 F3 CD1D
Column: mmc2.docx-0-Primer_name
Caption: Multimedia component 2

Paper: PMC9243621
